Paper: PMC7736849
Gene lists read by software from the paper's tables and supplementary files (Rummagene). Names were converted to human gene symbols, whatever the organism studied; row order is not kept.

Column: 41598_2020_78833_MOESM1_ESM.docx-0-Gene
Caption: manufacturer's procedure. Gene expression analysis was performed with optimized annealing temperatures of primer sets (**Supplementary Information**)  Supplementary Information
Genes (7): AKT1, AKT3, GLUL, GSK3B, PDK1, PIK3CA, PTEN
